Paper: PMC8714659
Gene lists read by software from the paper's tables and supplementary files (Rummagene). Names were converted to human gene symbols, whatever the organism studied; row order is not kept.

Column: Table2.XLSX-circRNA-Unnamed_28
Caption: Click here for additional data file
Genes (214): ABCG1, ADAMTS9, ADRA1A, AHNAK, ALS2CL, ANK1, ANKH, AP3B1, APOB, ARL4C, ASB1, ATE1, ATF7IP2, AXL, BGN, BLTP2, BMP7, BTG2, C16orf96, C17orf58, CACNA2D1, CAMSAP3, CAP2, CCAR2, CCDC80, CCL3, CCNL1, CD44, CDC25B, CDON, CFH, CHEK1, CHRM3, COG7, COL17A1, COL6A3, COPA, CPEB1, CRABP2, CSTA, CTPS1, DDB2, DDX10, DDX11, DDX3X, DENND2B, DNAH10, DNM1, DOCK5, DPP4, DTD1, ECM1, EDF1, EDIL3, EEA1, EGFL6, EIF4G1, EPHA3, EPHX1, ERP44, FAM234B, FAP, FAR2, FASN, FRAS1, FZD3, GCN1, GEMIN5, GPM6A, GPN3, GRK3, GUSB, H3C4, HMGCS1, HSD17B7, IFT81, IGDCC4, IGF2BP3, IL1RN, IL27RA, IMMP2L, IRF1, ITCH, ITGB3, ITPR3, IVD, KAT2A, KATNB1, KIF1B, KRT15, KRT23, LAMA3, LARP1B, LDAF1, LNPK, LOC389831, LTBP1, LTBP2, LYZ, MAML3, MAP3K7CL, MARCO, MBOAT2, MCL1, MCUB, METTL3, MGAM, MIPOL1, MKI67, MRE11, MRPL30, MTCH2, MYL4, NAT9, NAV3, NCOR1, NEIL3, NELL2, NFE2, NFKBIZ, NNAT, NPC1, NR4A3, NRDE2, OPHN1, PAK3, PAPPA, PCDHAC1, PCNX2, PDCD5, PDE10A, PDE4D, PDE4DIP, PDE5A, PDGFRL, PHEX, PIEZO2, PLAU, PLB1, PLCL2, PLEKHG4, PLEKHH2, PLXNB1, PLXNC1, PMEPA1, POLE, POLE2, PPL, PRKCZ, PRKDC, PTGES, RAB3IL1, RAD9A, RALGAPA2, RER1, RIMS1, RIPOR2, RND1, RNF19B, RPH3AL, RSPO3, S100A8, S100A9, SCAI, SCUBE1, SDK1, SEC24A, SELL, SERPINF2, SFMBT2, SFXN5, SHC3, SIK3, SIPA1L2, SKAP2, SLC12A2, SLC1A4, SLC39A11, SLC4A4, SLC4A5, SLC5A7, SLC66A2, SLC7A11, SLC8A1, SORBS1, SORL1, SP140, SPEN, STAC3, STEAP1, SUCLG1, SYNPO, TARBP1, TECR, TGFBI, THBS2, THY1, TLE1, TMEM209, TP63, TRIM9, TRNAU1AP, TTLL7, TUSC3, UIMC1, URB2, VAT1L, VCAN, VWF, WDSUB1, YEATS2, ZFHX4, ZNF672, ZSWIM5

Column: Table2.XLSX-mRNA-Unnamed_21
Caption: Click here for additional data file
Genes (298): ACRBP, ADAMTS14, ADAMTS16, ADAMTSL1, ADAMTSL4, ADGRE3, ADPRHL1, ADRA1A, ADRA1B, AGTR1, AHNAK, AKNAD1, ALOX15, ALX1, ANK1, ANK3, APCDD1L, APOBEC3A, AQP9, ARFGEF3, ARHGAP26, ARID5A, ARVCF, ASPN, ATF3, ATP1A1, BBOX1, BDKRB1, BEX1, BHLHE22, BMF, BMP7, C17orf58, C6orf132, C8orf48, CABYR, CCDC112, CCDC170, CCDC80, CCL16, CCL2, CCL26, CCL3, CCL4, CCL8, CCNL1, CD24, CD70, CDC25B, CDCA4, CDH4, CDKN2A, CELSR1, CFB, CGREF1, CHRM3, CHST2, CLEC2B, CMA1, CMTM2, CNTN1, COCH, COL6A6, COMP, CORO2B, CPXM1, CRABP2, CRLF1, CSRNP1, CTRL, CXCL1, CXCL8, CXCR1, CXCR2, CYP27C1, DAPL1, DCANP1, DEFB1, DENND3, DHRS2, DIO2, DIO3, DLK2, DMRT2, DNAJC22, DNAJC25, DPF2, DPP4, DSTNP4, DUSP26, ECM1, EGFL6, EGR2, ELANE, ELOVL6, EMP3, ENOX1, EPHA3, ERBB3, ERCC6L2, ERVV-2, F2RL2, FABP3, FAIM2, FAM43B, FAP, FAR2, FBXW12, FCAR, FGF11, FPR1, FPR2, FRZB, GAP43, GJA1, GLI1, GPNMB, GPR88, GREB1, GREM2, GRK3, GULP1, H2AC6, H4C5, HBM, HBQ1, HJURP, HMCN2, HMMR, HSD17B2, HSD3B2, HSPA8, HTATIP2, HTR2B, IGFBP6, IL1B, IL1RN, IRS1, JPH4, KCND2, KCNIP1, KRT24, KRTCAP3, L1TD1, L3MBTL4, LPAR1, LRCOL1, LRRC75A, LVRN, LYPD6, MARCO, MCF2, MCM9, MDGA2, MED29, MEX3B, MLPH, MMP23B, MMP27, MOB3B, MRO, MS4A6A, MTUS2, MXRA5, MYO5B, NAMPT, NELL2, NEXMIF, NFE2, NFKBIZ, NMNAT2, NNAT, NOS1AP, NTF3, NUP133, OASL, OLIG1, OPHN1, OR6K2, OR6Q1, OSCP1, PAMR1, PARP4, PARVB, PASK, PATE2, PCDH19, PCDH7, PCLAF, PDE10A, PDE11A, PDE4DIP, PDZK1, PEAR1, PF4, PF4V1, PHACTR3, PKD2L1, PLA2G5, PLA2G7, PLEKHG4, PLGLB1, PMAIP1, PNPLA3, PPBP, PPDPFL, PPIA, PPL, PPM1J, PPP1R36, PPP2R1B, PRDM8, PRG4, PROK2, PRRG3, PSORS1C1, PTGES, PTGFR, PTGS1, RBM3, RERGL, RGS16, RSPO3, RUNX2, RYR3, S100A12, S100A8, S100A9, S1PR4, SALL4, SCEL, SCIMP, SCUBE1, SELE, SELL, SEMA3A, SGK2, SH3BP1, SH3GL2, SHC3, SIPA1L2, SIX2, SLC2A3, SLC35E3, SLC60A1, SLC7A10, SLC8A1, SLITRK4, SORL1, SPON1, SPRYD3, SSC5D, ST8SIA1, STAC, STARD9, STK32B, STK32C, STMN2, TAFA2, TAGAP, TAS2R16, TCERG1L, THBS2, THRSP, TIFAB, TM6SF1, TMEM225B, TMEM35A, TMEM63C, TNF, TNFRSF10C, TNXB, TPPP3, TRABD2A, TRAM1L1, TREM1, TRIM63, TRIM9, TSPAN2, TSTD1, TTC9C, TTLL6, TUBAL3, TUBB1, TUSC3, TWIST1, UBD, VASH1, VAT1L, WDFY4, WDR86, WFIKKN2, WNT11, WNT2, ZFHX4, ZNF667, ZNF700, ZSWIM4

Column: Table4.XLSX-test_VS_ctrl_p005fc2_l_cis_targ-Cis_Target_GeneSymbol
Caption: Click here for additional data file
Genes (92): ADAMTS16, ADAMTSL4, AFDN, ALDH1L1, ATP8B4, B3GALT5, BAIAP2L1, BTF3, CCDC80, CCNY, COIL, COLEC12, CPB2, DCHS2, DHRS3, DLGAP1, DMRT2, DUSP6, DYRK3, EBF1, EBF3, EGFL7, EPAS1, EVA1A, EXO5, FAM193B, FAM25C, FKBP2, FRMD6, GATD3, GCSH, GLRX5, GRAMD2B, GYPE, IL4R, ITGB2, IWS1, KCNA1, KCNMB2, KLRC4-KLRK1, KNG1, LGALS9, MAF, MARCHF10, MATR3, MLEC, MRPS9, NDRG2, NFYC, OBSCN, PDE10A, PDE11A, PIRT, PKP2, PLA2G2C, PLCE1, PPP6R3, PROX1, PSMC3IP, PTPRM, PYGO1, QTGAL, RAB11FIP2, RAB35, RACK1, RFX4, RGMB, RUNX2, SCAF4, SCAMP1, SELENOP, SERP2, SERPINI1, SLC29A2, SLC37A1, SLC38A10, SNX10, ST3GAL1, STARD13, STRIP1, TAB2, TAB3, TCF21, TLX1, TMC5, TMEM252, TNRC18, TPP2, WWOX, ZFHX3, ZNF177, ZNF696

Column: Table4.XLSX-test_VS_ctrl_p005fc2_l_cis_targ-Cis_Target_ENSEMBLID
Caption: Click here for additional data file
Genes (92): ADAMTS16, ADAMTSL4, AFDN, ALDH1L1, ATP8B4, B3GALT5, BAIAP2L1, BTF3, CCDC80, CCNY, COIL, COLEC12, CPB2, DCHS2, DHRS3, DLGAP1, DMRT2, DUSP6, DYRK3, EBF1, EBF3, EGFL7, EPAS1, EVA1A, EXO5, FAM193B, FAM25C, FKBP2, FRMD6, GATD3, GCSH, GLRX5, GRAMD2B, GYPE, IL4R, ITGB2, IWS1, KCNA1, KCNMB2, KNG1, LGALS9, MAF, MARCHF10, MATR3, MLEC, MRPS9, NDRG2, NFYC, NOTCH2NLA, OBSCN, PDE10A, PDE11A, PIRT, PKP2, PLA2G2C, PLCE1, PPP6R3, PROX1, PSMC3IP, PTPRM, PYGO1, QTGAL, RAB11FIP2, RAB35, RACK1, RFX4, RGMB, RUNX2, SCAF4, SCAMP1, SELENOP, SERP2, SERPINI1, SLC29A2, SLC37A1, SLC38A10, SNX10, ST3GAL1, STARD13, STRIP1, TAB2, TAB3, TCF21, TLX1, TMC5, TMEM252, TNRC18, TPP2, WWOX, ZFHX3, ZNF177, ZNF696

Column: Table5.XLSX-test_vs_ctrl_network-geneX
Caption: Click here for additional data file
Genes (51): ADRA1A, AHNAK, APCDD1L, AQP9, ARHGAP26, ARID5A, BDKRB1, CELSR1, CHRM3, CHST2, COL6A6, CXCL1, DIO2, DLK2, ELOVL6, FCAR, FPR2, GPNMB, GREB1, HMCN2, KCND2, MTUS2, NELL2, NFE2, NOS1AP, NUP133, PPP2R1B, PRDM8, PTGFR, RBM3, RSPO3, RUNX2, SCIMP, SH3GL2, SIX2, SLC8A1, SSC5D, STARD9, STK32B, STK32C, TCERG1L, THBS2, TM6SF1, TNXB, TUBAL3, WDFY4, WDR86, WNT2, ZFHX4, ZNF667, ZSWIM4

Column: fgene-12-795546.nxml--Gene_symbol
Caption: synthesized by Shanghai Biotechnology Corporation, and the sequences of these primers are listed in **Table 1**  Sequences of primers used for qRT-PCR analysisTHBS2CHRM3FPR2BDKRB1CXCL1ENST00000613838ENST00000645807LINC01820:13ENST00000658492ENST00000499452GAPDH
Genes (6): BDKRB1, CHRM3, CXCL1, FPR2, GAPDH, THBS2
